Source: Rummagene, which extracts columns of genes from supplementary tables. Genes are given as human symbols even where the study used another organism, and not in the table's order.

Genes (5): HERC2 IRF4 MC1R SLC24A5 SLC45A2
Column: peerj-05-3951-s012.docx-0-Gene
Caption: and effect sizes of loci identified in European populations. These results are depicted in **Table S1**  Table reporting allele frequencies and effect size estimates in the East Asian sample for markers known to be associated with light skin in European populationsThe table includes variants in the genes SLC24A5 and SLC45A2, which have very high frequencies in Europe and have been reported to have very strong effects on skin pigmentation in admixed groups. The table also includes variants that reached genome-wide significance in a recent GWAS of skin pigmentation in European samples (Liu et al., 2015). The effect allele is the allele that have been reported to decrease melanin levels in previous studies  Click here for additional data file

Genes (7): APBB2 ARHGAP32 CARMIL1 OCA2 SCML4 STUM TRANK1
Column: peerj-05-3951-s013.xlsx-L-iris-Gene
Caption: imputation info scores (info > 0.8), and correspond to regions with multiple significant markers (**File S1**)  Genome-wide significant and suggestive signals observed in the genome-wide association study of skin pigmentation (M-index) and iris color (L*, a*, b* and delta values)All the regions indicated in the file have more than one genome-wide significant or suggestive marker with good imputation scores (info score >0.8)  Click here for additional data file

Paper: PMC5671666
